Source: Rummagene, which extracts columns of genes from supplementary tables. Genes are given as human symbols even where the study used another organism, and not in the table's order.

Genes (5): CDK12, CHEK1, CHEK2, PPP2R2A, RAD51B
Column: IJC-158-1617-s003.xlsx-Cohort_B-Unnamed_4

Paper: PMC12811198
